Paper: PMC8176383
Source: Rummagene, which extracts columns of genes from supplementary tables. Genes are given as human symbols even where the study used another organism, and not in the table's order.

Column: v1.xml-Table_1-Groups_G
Genes (6): BAG6, C6orf47, CLIC1, GPANK1, MSH5, PRB3
